Paper: PMC12150676
Gene lists read by software from the paper's tables and supplementary files (Rummagene). Names were converted to human gene symbols, whatever the organism studied; row order is not kept.

Column: etm-30-02-12898.nxml-Table_I-Gene
Genes (5): RET TBX3 SDHD BRCA2 BRD4
